Source: Rummagene, which extracts columns of genes from supplementary tables. Genes are given as human symbols even where the study used another organism, and not in the table's order.

Genes (11): AKT1, ALB, EGF, EGFR, ERBB2, FN1, HRAS, IL6, MYC, TP53, VEGFA
Column: BCN-14-185.nxml--Unnamed_1
Caption: isolated. Among 19 hubs and also 19 bottlenecks, 11 common hub bottlenecks were identified. **Table 2**  List of hub bottleneck nodes of the main connected component of gliosarcoma networkTP53VEGFAALBEGFRAKT1EGFHRASIL6MYCERBB2FN1

Paper: PMC10719970
